Source: Rummagene, which extracts columns of genes from supplementary tables. Genes are given as human symbols even where the study used another organism, and not in the table's order.

Genes (5): DHFR, FYN, PIM1, PIM2, PIM3
Column: 41467_2019_9867_MOESM3_ESM.xlsx-Fig_1d-Unnamed_1
Caption: (Japan ProteOme STandard Repository) with the dataset identifier PXD013154. The source data underlying Figs. **1d**  Source Data

Paper: PMC6479052
